Gene lists read by software from the paper's tables and supplementary files (Rummagene). Names were converted to human gene symbols, whatever the organism studied; row order is not kept.

Genes (465): SHANK3, RASA3, LENG9, GSK3B, BCAN, SMARCD3, DVL2, AACS, DSCAM, SLC27A4, LATS2, PSMC2, CCR1, CD3E, SPIDR, CLIC1, PFN1, TOMM5, AREG, LOX, HNRNPM, COX5B, EPS15, MCU, PTPRZ1, WARS1, LPAR4, AGER, LIG3, MPO, OAZ2, PSENEN, NFKBIA, GRIK5, BCL10, ALDH1A2, OR7G3, SLIT1, PLA2G1B, HSP90AB1, ITSN2, SDCBP, ACOT6, CCL19, P3H1, TNFSF18, JPH2, AKT1S1, INHA, KIF1B, SOCS5, BMX, EIF4A1, SPHK1, MEF2C, C6, HIF1A, RTN4, CLTB, FGF10, FGFBP1, CKAP2, RGS10, PARK7, PLK1, LIG1, AZGP1, TBXT, TSC2, RPS27, WASHC5, RELA, SPSB1, H4C15, UBE2J2, OGDHL, PDE6G, UBQLN2, CDC7, H3C13, SAE1, GMPS, MAP2K2, EDNRA, NUDT13, PLA2G2A, CASP9, NEU3, MAL, PTGIS, FLCN, NR4A3, CALR, PDE3A, EDNRB, IFT74, CXCL12, MDGA1, KCNK4, SHFL, MYBPC2, PTHLH, FOSL1, SKIC8, SYCP1, KRT2, GCFC2, CD74, ANAPC5, PARD3B, SLC22A2, DAXX, XYLT2, WDR1, CDK7, VAMP2, HSBP1, KDM2B, SPICE1, GATA4, ABL2, IREB2, ZFAND5, RPL10A, PANX1, CD86, CDKN1A, STC1, PI4K2A, PAPOLG, MAP3K12, BGLAP, TRIM68, FAM32A, WNT9A, POPDC1, DRD2, DRD5, IL6ST, HOXA3, HSP90AA1, ASPH, MTHFD1, ALOX12, YWHAG, RPS19, PSMD5, NANOG, PDGFRB, TNC, GBF1, RORA, SNAP23, ALX1, C1S, CNR1, TPO, CCR7, BAG4, CAMK2D, LTK, MAP1S, RGS14, TRMT44, GAREM1, KLK15, ERBB4, CENPI, PIK3CG, CACNA1H, CRY2, ABCA7, COL2A1, CYBA, WDFY1, PRM2, IRF1, ATP7A, HMGB2, SLIT3, YWHAB, MECP2, NLGN3, SLC16A7, OR6Y1, H2BC21, DNM2, DUOX2, KLF5, FOXH1, KCNC1, MAPK3, GPR183, TRIM56, KASH5, ANAPC7, EHD3, ZNF703, TFCP2L1, PYGM, MRPL19, SCRIB, EIF5B, SEMA3A, KIF5C, HSF1, DIS3, COP1, PPFIA4, KCNG1, NMNAT1, AFTPH, GLRA3, REN, PNPT1, MRPL17, ZNF16, LAPTM5, OR10G6, RAD51AP1, TIMELESS, IL7R, MITF, KITLG, SLC35D1, CDK5R1, SFMBT1, NTF3, FHL2, DDRGK1, ATG5, WNT8B, RAB10, FGFRL1, AMELX, ITGA6, RALB, SPATA24, PTGS2, TACR1, CNGB3, OSBPL1A, TNKS2, RAF1, EGLN1, MPP7, OR5D14, SRP19, RDH10, RGS9, SOX12, OR2F1, DNAH14, CCL21, IRAK3, EFNA1, H2AB2, CDK5, CCT3, SLC8A2, B3GALNT2, PTEN, RNF4, HLA-DRA, ADIPOQ, RPS3, ENO3, JPH3, BIRC7, CASP1, TSG101, KMO, IFNA2, PCDHGA11, TMEM123, HCN1, SLC17A9, TERF2, GRPR, VEGFB, AP4B1, CNTNAP2, BLM, SERPINF1, UPF3B, CCL28, ITGB8, SRY, GCNT3, NKX3-2, STARD8, LEPR, CD38, TSPY3, GPAA1, DYNLL1, PDCD6, TOR1AIP1, CYLD, IL12RB1, GZF1, ABCA5, GATA2, SPART, SEC61A1, FBXW7, KANK1, SFTPD, EPHA7, DNASE1L2, TTYH3, RBBP4, PCCA, SRD5A1, FLRT1, SPAG5, PSMD9, HTR3C, MLST8, IL36B, JMY, ENC1, PSMB8, TSPAN10, AKAP17A, PSMA1, ZNF23, KERA, SURF1, NOS3, NEK11, ACADS, GRID2IP, HAS1, GATA3, GRAP2, OXT, GPD1, TOM1L1, ACP5, PIK3R6, GTF3A, TRPM4, ECEL1, GLI3, KLF16, ADGRA3, CLCC1, SOCS1, EPHA3, PLEKHG5, FBXO22, RAP1GAP, TRIAP1, CASK, PPM1D, CDK9, TMEM150B, GRIK3, BEST1, PAFAH1B1, CEP250, UBP1, PNKP, FBP1, NAGK, SPN, CAV1, TTC7A, TESPA1, CAPN10, PELP1, LGR4, SNAI2, PGLS, RPL19, KIF1A, PODNL1, SIN3A, HMGA1, IRAK2, LNX1, CATSPER2, LACRT, FCGR1A, OPRL1, IFRD1, TNFRSF25, NME1, NPY, C5AR1, HOXD4, PDGFD, KRTAP10-3, EIF4EBP1, ZP3, OR5AP2, TREML2, PFN2, PSEN1, OXA1L, ZNF304, ID1, RNF180, AHCYL1, DNAH10, TXLNA, IGBP1, ADORA1, ATP6V0B, NR6A1, WNT5A, NHP2, CLSTN1, CCDC91, ITGB1, BEST3, GRAMD4, GNA15, STAR, ACSL3, MRPS14, PCBP4, TLR1, RPS24, NT5C1A, PRAME, TRPC6, MCOLN1, DUSP7, IRAK1, GRM8, KCNA4, WASHC2C, RAD51B, SERPINA4, CAPZA3, LRPAP1, PGF, PDCD5, ERBIN, BMP1, ARF6, BGN, MXD1, ARHGAP35, FES, SPPL3, HNRNPH1, SPTBN4, KIAA0319, ITGA3, OR6C65, ERMARD, WNK1, TREML1, THBS2, ESPN, TRIM11, DIRAS1, SZT2, DYRK4, UBE3A, ISL1, CACNA2D2
Column: pone.0200003.s006.txt--Unnamed_357

Genes (454): ADCY4, PPARGC1A, NHERF1, LAMP1, NME1, LTBP3, CDK4, CD160, CD74, GABRB1, ZBTB1, CCND3, PEX10, COXFA4, PROX1, PTTG1, MBD1, CFB, HDAC7, STAT2, UCN, DIRAS1, FBXL14, HOXA11, NOG, GREM1, CYP4F2, DDHD1, PRPF19, GUK1, PIK3IP1, ME2, LATS2, AICDA, GAB2, ATXN7, HYAL3, WNT6, BECN2, ZMYM3, RPS28, SETX, DCPH1, OR10Z1, SEC24B, EZR, IL1B, RAB29, EPB41L5, TGM2, RACGAP1, SLC7A11, ARFGEF1, NDUFAF4, RAN, SLC13A2, SEMA7A, SH3BP4, PRKCA, MRRF, ZNF304, WNT10B, SEMG1, RXRA, WNT2, CPA3, ITPR1, EEF2K, IGLL5, CLOCK, TSKS, SHISA9, AHCY, NAMPT, CEBPB, PAK2, ZC3H12A, SYTL4, NEDD1, SCN4B, CA3, ALB, SLC25A29, ARHGEF28, DGUOK, RAE1, TPI1, LMO1, MET, SLC30A4, TBC1D3H, CDK5, RDH10, GRIN2A, ATP6AP1, ERN2, ERG, ZNF219, CYP27B1, DSCAM, TSC1, LEF1, CHRNE, ARHGAP28, CCDC62, CDK19, STAT6, LRRC4, TIMM13, FRMD7, KIF16B, E4F1, GPD2, EFEMP1, TRIM56, MAPK8IP1, H2AC25, UNC5CL, NUF2, MYL3, TNKS2, KCNN3, NUP35, BIRC3, SNRPF, CYP2A7, CACFD1, NAE1, BPIFA1, PRC1, HLA-DRB5, BMP2, SLC9A4, PLPPR5, PLCE1, FABP3, SDCBP, PARP3, S100A7, CNOT9, PPIA, C1S, CDC16, ARID1A, ADCY5, COPS8, TINAGL1, PLA2G2E, HNF1B, RASIP1, MPO, PEX6, GBP3, RBPMS, HAUS5, PTPN11, C8G, DPYSL2, NFE2L1, GDF2, JUN, PLIN1, HLX, TNFAIP3, CLK3, COMP, HPR, ALDH3B1, CD24, MBIP, ZIC1, MYCN, SUPT4H1, SHANK3, EPHA7, MKRN1, ADAM8, ISL1, MBD3, ABI1, DISC1, SPAST, FOXC1, SLC24A2, MXRA8, CPLANE2, PARP1, SLC39A5, PLCB4, STC1, NFATC2, C2CD4B, VCPIP1, EPM2A, BMP4, CALCA, GNA14, SOCS2, ANGPTL2, CD4, ATP6V1G2, OR4M1, CAT, ITGB1, SOX4, SLC8B1, HNRNPA1, DLX2, AKT3, PPIF, PTPN3, RPS14, LTBP1, NEUROD1, FHOD3, STRC, ZYX, ADAM15, ATP5MF, CATSPER4, SPPL3, PCSK4, PDE2A, TAF9, GRK2, RPL18A, OR51E2, SMC4, ALOX12, NUMA1, PCP4, OAZ1, PIGU, DAO, CFTR, ESX1, STAT3, MAPK1, MCM3, INO80, SSTR4, RSAD2, CHRDL1, EPS8, RYR1, CLIC5, SLC47A2, MAGI3, PTPRA, GPR132, OR10A3, CLP1, C8orf44-SGK3, TYRO3, CLDN22, MS4A1, HARBI1, WNT8B, PIK3CG, SMAD2, SHC1, NPM1, ATP5MC1, TUT7, CREB1, IGF2R, PDC, GMPS, NSMCE1, IRF2, DDX5, IK, SUMO1, UBXN1, TRPV1, GPER1, KRAS, LAMTOR2, MRPL33, PCYOX1L, RNF25, INHBB, LRP1, NCOA3, RAB3B, PDK1, GRIK3, CTNNA2, LHX1, CRYAB, P2RX4, RPA1, DUS2, ZNF703, OCLN, TXNDC8, SZT2, LHPP, EIF3H, DNAH2, B3GALNT1, CDKL5, QRSL1, HMGCR, PARVA, H3C14, KCNJ2, ITGAL, IL17RD, LPCAT3, APOA1, CEACAM1, OGN, VIP, HAP1, NRGN, EIF4E2, CACNA1A, NSUN3, CCL3L3, RPIA, CDC42, EGFR, CAV3, SLC4A10, MME, CGN, NKD2, PRKCB, S1PR1, ESPN, CITED2, CAMK4, RDX, KNG1, UBASH3A, CCDC50, MMP16, IL33, MUC6, OR5K1, DLX6, RCHY1, UBE2V2, MCHR1, PRDM14, AKAP17A, P2RX7, ABCG2, DPYD, PUM2, CCKAR, CCR7, CUL1, HIPK4, MBD5, RUVBL1, STK11, AKT1, AKR1C3, RHBG, KCNG2, TUBA1A, MYF6, APOB, IQSEC1, SFN, CHI3L1, MRPS25, SPINK1, SGMS1, FANCL, FADD, STK17A, TSSK4, SWAP70, PPP1R3F, SMARCA4, SERPINB10, BCOR, MAN1A2, NOX1, CACNA1E, MDM2, ABCA4, EIF6, BMPR1A, IL10, RIPK3, IRS1, ABRA, CYP7B1, SNX13, VAC14, DMRTA2, ARHGAP9, DDX47, GORASP1, AKAP6, SART1, TRADD, COL9A3, XRCC4, ABCB7, SEC23B, PRKAB2, TULP3, TIMP3, TRPV6, CD276, SRP72, DNAJA1, PPP1R15B, SRD5A2, NCK2, FZD4, TRAF2, MTDH, SRGAP2, SLC34A1, RPL4, EML4, AGXT, AP1S3, PGC, PLPP4, RAP2A, UBA52, KAT5, TAC1, CD7, KCTD11, BLOC1S1, DVL1, ETS1, LMF1, SMARCD3, XPNPEP3, TIAM1, IL17RE, ARHGEF2, SDK1, AGTR2, ISL2, MAD2L1, GABRR2, PARP16, VPS52, LLGL1, PRMT5, OR5H6, OTP, GDNF, KAT2A
Column: pone.0200003.s006.txt--Unnamed_358

Genes (458): RASGRP1, AXIN2, HNRNPR, ABCA9, ST6GALNAC3, OSBP, NME2, LRRN4, DRD1, ADCY3, DDB1, SULT1B1, CPEB3, MCOLN1, CCL4, CAV1, MTPN, NPPC, DCHS2, GTF2H1, SYDE2, MAP10, SLC6A20, ITPKB, MAPK8IP2, PRPF38A, CHST15, FGFR1, CCL19, SPATA18, EBP, HSP90B1, ICAM1, STC1, NFS1, OTP, GRIA1, PPBP, FMR1, BNIPL, FABP3, P2RY2, SCRIB, SETX, MRPL36, HOXA1, SKA1, H4C1, KNG1, SGCA, CCDC92, PAPSS1, SRSF9, TGM5, STARD5, HLA-DRB4, CALM2, SHARPIN, BGN, UBE2J2, OR10A6, GTPBP4, DNAJB2, TBL1XR1, GSX2, OR10H1, MEN1, WASL, UBE2B, EGR2, SNAPC1, PRKAA2, TPM1, PTGS2, ATP13A4, TRPS1, ADAM9, DLL4, SRI, RPL19, TAF1, GABRA3, CPEB2, BDNF, TSR1, CD3D, MT2A, SARM1, CCL25, CTNNB1, RAB33B, FSTL3, LPAR1, CDX2, CBX6, LRGUK, RPS6KA3, ADAM17, MAX, ADGRD1, KPTN, MYO6, GPM6A, COG7, IL1B, CRH, SNX24, DDHD2, BMP2, VCAN, LPA, APOE, TBR1, MAGI1, REST, PLEKHG1, DAND5, CACNA1H, BMP4, F2RL3, ADA, HSD17B8, GATAD2B, OPRL1, F8, NRXN3, EGFR, PRKCQ, PLEKHO1, PIK3R1, TMOD3, AGO1, PBK, PARD6A, RFFL, ACSL5, CPSF4, TP73, DUSP29, PHB2, ADCYAP1, SLC38A5, PAX2, UBE2NL, ATP5F1B, OR2W1, BAZ2A, PPP2R5B, MBD1, PRCP, S100A13, NLGN2, IL17RC, SLC66A1, C1GALT1C1, PLK2, FGD2, TAP1, TUBB1, ERLEC1, ANPEP, ATP6V1B1, AIFM1, GRSF1, TARS1, SHF, DST, TESC, KCNJ5, MTA2, USP7, PDE9A, ANXA1, SORL1, FASLG, RPL12, LHX3, NR0B1, TNFSF15, RAB11FIP3, RPL17, SALL1, NUP107, HLA-F, NAE1, TRAPPC4, ABCB1, DNAJA3, GPER1, DSTYK, GPD1L, COLEC11, SMAD3, GNG13, RYBP, SLC11A1, OGN, CSF2, OBSL1, FLOT1, DPYS, SLC9C1, RNF213, CCL17, UNC13D, VWA2, SEC11C, CRADD, EPS8L1, PRKDC, TERF1, PIK3R6, ADNP2, OR12D2, ATOH1, GLIS2, CARS1, SLC26A5, GAL, VPS41, GRIK2, SELE, THRA, SHH, LHPP, BSG, NEDD4, MRPS25, DPH6, HDAC4, CCNE1, IL4, TSPAN1, ACAD8, CCL3, FNIP2, DZIP1L, WNT9A, RNF183, DVL3, KMT2E, RAN, RBMY1E, CP, TMPRSS2, CELF1, MSH4, RB1, FZD9, POLL, CACNA1C, WSB2, CD40LG, PPP1R15B, KCNV1, FLT3, COBL, EDN1, NR2E1, GCNT3, TCEA2, FGF7, UGT2B17, GFPT1, PLPP1, SAMM50, JAG2, MAS1, DDI1, IL33R, NTN1, CDK2, WDR4, ZKSCAN4, RAF1, PITX1, FSCN3, SOX11, RBSN, TNFRSF11A, GABRA1, TPX2, AREG, PPP2CA, ACP3, SMC3, CNOT3, CXCL10, ALDH8A1, DAAM1, SPINK1, PTPRJ, CD59, IL18RAP, SCN8A, SLC7A10, CAMK1, APEX1, KIT, BTK, POR, AURKC, OR56A3, P4HA1, CDC25C, GJA1, KPNA1, RPS15, PRM1, COXFA4, TBCCD1, RIPK1, NBR1, RPL32, DCAKD, GFRA3, HNRNPK, SOX18, MYD88, CYP2R1, LIFR, MRPL3, KIF12, NES, PDE6G, PGA5, CHST6, ATP6V1C2, ACVR2A, GRHL2, SDC4, GRXCR1, CAMP, PKD1, M6PR, CST2, OR56B2, COL12A1, TGFBR1, TET2, SEMG1, NOXO1, IRS2, ARHGAP35, CAPN5, GSTP1, PRLR, PRKCD, SYVN1, SDCBP, ARHGDIA, CIDEB, ACO1, NCK2, NXT1, TGFB2, TSPO, GPR149, TIMMDC1, ADARB1, CRIPTO, FCER1G, CTSZ, NOTCH1, TRIO, BET1, FOSL1, TSPAN14, CDK9, CPD, CCL7, AIF1, HIF1AN, NUP214, KIF26A, RGS12, DDX6, CHMP1A, CACNG1, PPCDC, CETP, TDRD5, CCL5, SGSM1, WNT3A, BAX, TOM1L1, ADCY6, ACAA2, PAK1, HAND2, GNB3, MRPS17, CD3E, PIWIL4, SLC5A9, AKR1D1, IRF9, FZD4, IGHMBP2, SASH3, ZNF397, SLC33A1, DMD, GNAI1, NRK, HLA-E, WNT11, SERPINF1, CLIC2, BRSK2, CHRNB2, BRAF, COL4A1, FBXO31, S100A5, SPP1, FGFBP1, CHRNA10, TCF3, PGK1, PRAMEF5, PLA2G6, USP3, DLX4, HBA1, ANP32A, RILPL2, BMP7, DNAJA4, KLHL41, SLC4A7, GGTLC3, MIGA1, FGF13, NNAT, PLIN2, NR0B2, PROS1, NRG1, SLC8A2, GAS6, STAT5B, NOS3, AIF1L, FKBP1B, KRT17, TLR4, GLI1, AP2B1, GABARAP, H2AZ2, TBC1D8B, MYO5A, NCAPH, TJAP1, ABCA4, IRF3
Column: pone.0200003.s006.txt--Unnamed_359

Genes (467): MAPK15, WNT4, LAS1L, HES6, SLF1, FERRY3, MAD2L2, ARPC2, CHRAC1, F11R, NPY2R, DOLK, OPRPN, BRD7, CSH1, MAGI2, HSF1, HCN4, MED22, DCAKD, PRKCZ, DAGLB, ENPP3, SETD2, NLRP2, BDKRB1, ADA, ABCC9, MMP7, VAMP8, TRAF5, SLC11A1, DEPDC5, NDST1, YIF1A, SLC34A1, FGF13, NBR1, DNAJC16, FGG, ESPN, SELENOS, PML, BMP2, MAP2K1, TNR, CDKN2A, NOP10, GORASP1, SLC5A2, SYNJ1, EHD3, MAEL, CUL3, CARD8, CDK16, MUC15, SPAG8, TARBP2, STRBP, NCAM1, ZNRF1, H3C1, CABP4, TMEM100, ABCC4, PIK3R6, RPL29, GLI2, DDB1, CASP9, ADAM9, PCYOX1, NOX4, DNAJC24, GSK3B, COPS2, RAC1, CCL15, PRAMEF20, CCN1, CIB1, INF2, FGD1, STAB2, PTPN5, SPCS3, NODAL, RREB1, AIMP1, AIFM1, RHEB, COL11A1, OR4M2, SLC26A4, BRD1, NKX2-6, UBE2C, ATP6V1F, MOK, SYNPO, CITED2, NEDD4, FZD3, PPP2R5D, CNTF, TAF1, BMPR1B, ACIN1, OR10H4, HTR3A, STRADB, CEP97, RAF1, GRIA4, CCND2, FOXC2, BPTF, PPARG, PLA2G5, TGFBRAP1, MCAM, NDRG4, MRPL39, GDF6, TBC1D7, PTPN11, IGSF5, PNPO, JUN, TFDP1, HNRNPD, CBLL1, RASAL3, FSCN2, ESR1, F2RL1, ATG2A, ANKS1B, SCT, CCR5, PTDSS2, SYS1, SIT1, FBXW4, ERCC3, LRRC15, RGPD2, ACVR1C, EXOSC4, PMAIP1, TRAF3, CTSC, CA5A, ABCB7, PAFAH2, ULK2, CSF1R, SNAI2, CXCL10, NUMA1, TCF4, DRG2, ACAA2, CARHSP1, PITPNB, MAFG, GATA4, GSTO1, CNST, FLNC, ACSL3, RYR3, IRF4, SSTR1, EPHA7, COX8A, NRSN1, CHRNA7, CSNK1D, OR51A7, GREM1, JPH3, OIP5, KCNK9, UBE2J2, CDKN1B, SP100, CD38, LBP, AFG2A, HIPK1, KANK2, SCN2B, CST2, FASTKD5, WNT3A, HPR, YPEL2, BMP4, PF4, SNRPB, B4GALNT1, MYH15, ZNF830, PRKG1, IL15, SLC32A1, SPON2, MAP3K10, PUM2, ABCA13, HOXB13, IMMP1L, LAMTOR5, ZP3, CTBP2, LLGL2, MIDEAS, SPATA9, OPRM1, OR2T11, MMP12, SFRP4, PPP3CB, LDLRAP1, GNAS, EP300, HLA-B, PITX2, MSTN, RBM3, MRPS33, WASF1, WNT3, RXRG, PAX6, RIMS1, SREBF1, NUP62, GFPT2, HCRT, IRAK1, ABAT, OR2V2, PRMT5, SERPINB4, STK4, ITIH3, RFNG, TAOK2, PLXNA2, IFNB1, PDE4B, IFFO1, CD1C, SFXN2, EPB41L3, PSMC3, PTPRN, TAS2R3, INCENP, FMO2, STAT5A, ITPKB, CD14, RAX, SNX6, GLYAT, MRPS10, FUT1, GSDME, CPS1, NRCAM, LHX2, NR2E1, FBXO8, UCP3, SLC24A1, SLC5A7, CDK5, MRPL19, FLAD1, SOCS4, WNT10A, NCKAP1L, CNTFR, SLC12A6, SNX8, KNG1, TYR, HLA-DPB1, FNTA, OR2T2, ACE, ASB10, MYO5A, SUCLG2, PRKD2, OR51G2, RARRES2, NPPB, CDX2, SLC44A4, CD9, ATG5, SERPINB7, TNFSF4, TRIM43, RPL3, SLC35B3, RAB13, PYCARD, FBF1, TRIM5, MARF1, CASP2, VILL, NCKIPSD, ANK3, LIN28A, MED13L, PSMB9, MB, MCHR1, UBXN6, FGFR2, PSMD5, GCK, ALOX12B, IL13, NRARP, SUFU, CFAP221, PDCD1LG2, ACTL6A, SEC63, CD4, JAG1, SFTPA2, SLC8A1, DPF3, MAP2K5, DBP, TLR9, CORO1A, GGTLC1, CTNNB1, CRBN, NLGN1, HOXA7, MMGT1, GLI1, CRTAC1, DMRTA2, IL2RA, PTK2B, SETDB2, OR52A5, NIPA1, RHOA, BCAR1, GTF2H2, HFM1, XCL2, SLC25A41, YWHAZ, RPS27A, WDR7, LRRC4B, GBP5, FGF12, FANCC, DRD2, CCL5, TBC1D19, ACSL5, CCM2L, IRF1, METTL14, NDUFA11, HM13, ACER2, TRPA1, KCNH1, NUP98, WBP4, RERE, STOML2, GMFG, SPTA1, FMN2, ARHGEF40, IL34, NSUN2, RTRAF, PRDM5, SLC22A25, CD63, CALM1, VEGFD, CDH22, SOX4, SLC26A1, OR2B11, DUSP15, NCK1, PRKAA1, NDUFB7, UFSP1, SGCD, MYOD1, CD28, PKM, SIRT1, JTB, PTPN6, TRPM7, NPC1, RPS6KA4, CDH13, AQP1, TGFBR1, NACC2, H4C4, CHRNA4, PRKN, RANBP9, P2RX7, HDAC1, NUP214, CDC42, SEMA6D, SKI, GHSR, ACOT13, WNT2B, COL4A2, SFN, LDAH, POSTN, CACNA1D, GBP1, BMP1, AVP, NOTCH4, THBS1, PF4V1, PNPLA3, HTR2C, FOXL2, MPC2, CHUK, CRK, BBC3, OR10P1, SRSF9, FBXW7, GPD1, LDLR, ACSL4, MTOR, DNAI2, AP3D1, APOA5, EZH2, ATP5MC2
Column: pone.0200003.s006.txt--Unnamed_360

Genes (459): RAPGEF1, BRMS1, NTHL1, ITGB2, COL5A2, SMAD4, SPRTN, ITGA2, MEOX2, NMNAT2, IFT20, MC4R, TGFB1I1, VCAM1, NDUFAB1, ACP3, EPC2, GIGYF2, SMC5, ERFE, UHMK1, ZRANB3, WARS2, TBXA2R, CXCL9, MYH8, STAT5A, KAT6B, FKBP1B, AIMP2, RAB27A, H4C6, PSMD11, RPSA, GLIPR2, VGF, HLA-DRB5, KDM6A, C1QL4, WNT11, NLE1, BAD, NANOS3, ATP2A1, THRA, PPARG, PFN3, NCKAP1L, OGN, CP, COL4A3, SLC41A2, GHSR, PPL, WNT9A, THEM5, OR2T34, ACOT8, DIAPH1, SCX, HOXB8, LRP6, PRKAR1B, STOM, ANO2, MLH1, RBM39, ZNF207, TLR1, KLF1, ZDHHC22, TUBB, YWHAG, GC, NR5A2, HOXB7, RAMP2, SREBF2, HEXB, IL3, IFNL3, SLC8A3, STX4, CTNNA1, CACNB4, SPTBN4, AP1G1, RAB11FIP2, CBX3, SCN1B, RANBP2, IGF2, ATP6V0E1, DDB2, TTN, ATF4, ALDOB, CDC73, TTC28, GTF2E2, IRF5, MAN2A1, CDK6, TSPY3, USP43, SAR1B, FCER1G, IL27RA, NLRP1, NRARP, CLCA4, ARHGEF28, MUC13, SENP5, FXN, FOXN1, BRCA2, UCN, IL1R1, UBE2L3, B4GALT3, CCL5, IL10, ITPR2, ARMCX3, DMRTA2, MACROD1, AAAS, GAB1, UNC5A, PEX13, TFB1M, PCDHB15, NPFFR2, SNAP91, MARCKS, LNPEP, LTK, IFT57, MAPK8IP2, MAPK14, CENPF, CCR2, IL1RAPL1, CNTFR, TBX2, MLNR, GK5, LPAR1, AIDA, S1PR1, MRPL9, GPLD1, SPOCK2, PLXNB1, B4GALT7, CPA3, PURA, NUMBL, TBL1Y, DCN, GAS2L1, S100A16, SPRR2G, EPB41L3, MIXL1, VIPAS39, ALDH1A3, PIP4P1, TOPBP1, EIF2AK2, FABP7, CENPK, USP17L1, DAB2IP, HMOX1, SOHLH1, SERPINA1, ARRB1, EMD, FRS2, BTG2, CORO1C, PLG, RGS4, TCF12, LZTS1, WIPI1, TNNI3, PARK7, CD40, IFT27, LIN7C, NOD1, RGPD4, THOC1, IFI16, NCK2, SEMA3G, SHCBP1L, LIMK2, NCBP2, NCAM1, NEURL1, MTSS1, ABCC8, EDN1, CNIH1, TNS3, BTK, KCNH1, TREM2, CDK10, CRTAP, WRN, SYNGAP1, RPL21, LARGE1, KISS1R, TERF2, H1-1, ATG10, POMZP3, P2RY6, KCNJ18, TFEC, RGS2, INSR, FUT7, PTK2, AACS, USP44, ARHGAP21, CYP17A1, KCNV2, ABCC2, MTOR, CARNS1, CLSPN, DTL, ANG, TAB2, PELI1, ST6GAL1, KDR, CXCL10, SERPING1, PKLR, ARPP19, P2RY12, RCE1, TM7SF3, ETV4, CDKN2C, MTFR1L, LSM1, RNF144A, CRHR2, ADGRG3, ADAM17, EIF2B1, ARPC1A, OR5T2, CUEDC2, HLA-DRB4, RBCK1, GNPAT, RPL37, AGPAT1, MUL1, PICALM, FOSL1, PTH1R, CELF4, GIPC1, CLASP2, HERC1, CSNK1D, H4C11, DICER1, SIRT6, PKMYT1, LMOD1, HFE, RPTOR, CEP89, PDZD11, NHLH2, STXBP5, SFXN5, RALB, SGF29, OR2AG1, ZFHX3, C8A, SLC26A4, SPRED2, CAV2, PPIL2, RPL26L1, PRPS1, OGT, CRTAC1, IFT56, STXBP5L, PKD1, SLC12A4, RP1, LEP, ABI2, CTNND1, RFC3, LTA, PRKCD, NINJ1, PRKD2, IL9, ASPHD1, HNF4G, RAPGEF3, OR5A2, MISO1, HMGCS2, SNCA, MAP3K8, KCNG2, HCRTR1, MED14, PAPSS2, CPPED1, EP300, MED1, VMA21, NTS, ARSB, ELF3, LRP4, ABLIM3, MYL9, NEK3, NT5E, CLEC4A, DPP6, SLC7A14, NR2E1, BDNF, VMP1, STIM1, SH3GL2, MPO, SPRY1, AQP7, MINDY3, AQP1, APOC3, CDKN1B, TSC2, CRNKL1, LCE3C, RGS16, RRBP1, RANBP17, PLXNA1, ZNF660, NUP98, PDX1, RPS7, GMFB, EFNA4, COX11, ATP1A2, SRRM4, IL1A, KLHL10, OLFM1, ITCH, ANXA3, HCFC1, YBEY, PALS1, KRTAP9-9, WFIKKN2, CNTN2, CTTN, PLPPR5, SLC16A10, DCX, RPA3, P2RX7, ENG, JAK1, SLC6A20, SSR3, PHOX2B, GSTP1, RXRG, SOD1, DMBX1, PDK1, YWHAQ, DRD2, DEFB106A, ABCA7, PDE6C, EPN1, TBX5, MRPS7, LRP8, GABRG3, ZNF488, IFNA5, SOCS1, GOT2, WDR43, CD86, ATP5IF1, ACSM1, DUOX2, IL4R, MRS2, GHRL, TBC1D22B, COPG1, SUPT20H, STAG1, PTK2B, ABAT, IL6, NR3C1, DDX19B, HNRNPA2B1, PSEN1, SARAF, P2RX1, PFKP, TNFRSF14, DLG2, NR1D2, GP5, RAB10, LRTM2, SFXN4, HMBOX1, TNFSF15, CEP290, EQTN, MAPK9, TRAF3, CACNA1H, AMOT, GDF2, BMP8B, RAC1, STK32A, FNTA, TCIRG1, RCSD1, KCNK6, LFNG
Column: pone.0200003.s006.txt--Unnamed_361

Genes (456): UBE2I, DCTN1, EIF4G3, VDAC2, ATP5F1C, SMAD7, DLL1, CLASP2, DYNLT3, ING4, AVP, CAV3, KGD4, PHTF1, CEL, KCNE1, DDX6, ST3GAL1, CCKBR, NNT, RAB3GAP2, RNF8, CRHR2, RAB11FIP3, C1QC, THBS4, CNGB1, ITGAX, BUB1B, BRCA1, ARRB2, GRB2, WNT9B, CAV1, SMAD5, SIX2, ATXN7, NKX2-1, ACOX2, KNDC1, CDSN, FOXH1, SPC25, STOML2, DVL2, SMARCC1, RFX2, CDKN2B, ITPR3, DYNLT1, HORMAD1, GPR39, JUP, APOE, EIF1AY, RAD51C, MRPL35, UBA52, VCX, MYH10, PDZK1, NDUFS4, TRAIP, CDK1, MMD, CD3D, ADA, IL18, GART, TNFAIP3, DENND1A, APAF1, STAR, FGF10, DUSP22, ATP5F1B, TAOK2, UGT1A1, AAK1, VIP, SDHAF1, KIFAP3, APPL1, ZNF880, SLC30A8, GINS2, ACVRL1, SPINK5, KLK8, TMCC2, STRADA, INS, LIMA1, VAX1, RIPK3, MAPKAPK2, FANCG, APOA1, SGCG, MYBL1, PCDHGA3, UTS2, TRIM26, TIMP1, CYBA, TRAF5, MMS19, FAH, PTPRC, SLC36A1, E2F3, HDAC5, BARX2, DHH, CYB5R1, CELSR1, KCNH7, HIF1AN, CELF3, MMP15, CPE, TAF2, PARD3, PAFAH1B1, IRF6, RAD51B, COP1, BGLAP, IL23A, KIT, POU3F3, GFI1B, RFLNA, PRG3, JUN, SLC22A2, FBH1, KALRN, ARHGEF15, UTP3, CSNK1D, CIT, PLXNC1, RSPH9, CST4, RGS10, BCKDHA, ACACA, TEC, ABCC3, CTNNB1, GNAI2, RSAD2, NEGR1, SREBF2, SLAMF1, GSTM2, DISC1, GLUD1, MAP4, PADI4, GAB1, EPX, RAET1G, GPAM, CXXC5, HDHD5, KLF13, SLC9A8, AFG2B, CD19, GRIN2A, HLA-DQA1, KAT2A, TAS2R46, PRKCD, ZNF622, PSMD8, ANXA1, NMU, DEFB123, FLT3, CDKN1A, CACNG4, IMMP2L, PPP1R9A, ATF4, PPT1, LEFTY2, TBC1D21, HNRNPD, KCNIP2, ISX, NRP1, OR2J3, GJD3, ARSL, PXT1, GPER1, SYT11, OPRD1, RASAL1, ARAP1, RRM1, ASAP1, HOXD9, SNAP25, ARHGAP26, CREM, LRRTM3, PPIL2, SNRPD1, MACROD1, SLC5A7, ESR1, ATM, KCNN2, SLC12A5, CRTC2, TCF21, BCL10, ATP5ME, TUBGCP2, HLA-DRB5, RAP1GAP, EDNRB, SIRT2, IQGAP2, BIRC2, RNF4, FOXC1, SEH1L, SACK1D, PRR11, NOD1, NT5C3B, AK4, SIX4, GNA14, PLA2G4C, NEDD4, TICAM2, NCOA1, CKLF, CCL3L1, LARP1, LSM14A, GLT6D1, SEMA5A, PTPN11, RPS20, KNTC1, PTAFR, SLC10A2, TBC1D10C, RYK, RRS1, WTIP, TCEAL6, SHC1, OR4F16, KEL, UBC, CGN, LIF, PID1, CREBBP, UBQLN2, CLPX, ASPHD1, IL17RB, SLX4, PTGIR, RAB35, MPV17, IL12B, CD109, OMG, TERT, RAD17, GLI2, CADPS2, OLFM1, XBP1, DNAAF19, GOLPH3, FGB, CACNB4, EREG, MSX1, PPP1R9B, KCNJ8, DDX39B, ROBO1, ATP6V1B2, PTGER4, DGKI, SIAE, NDC80, KCNA4, TGFB2, SPIRE1, RPS6, TP53RK, FGFR1, PTPN22, HCRTR2, SYNGR3, LSM3, DLG4, MSX2, CHEK1, ASPN, PRKAR1B, SLC24A4, TLR5, BAX, WNT7B, LHX5, GRB7, ASH1L, CTSH, GFI1, ADAM9, DOCK7, ABCG5, DNM2, XRCC4, MYO10, PINK1, GRIK5, CEBPB, UHRF1, S100A11, THRA, KMO, TIGAR, ERBB3, IFIH1, TMLHE, CDK5, HAUS4, MGMT, PIGS, STXBP1, FBXL15, COL9A3, PTEN, HARS2, SERPINE2, TIRAP, GEMIN2, KDM3A, CNOT6L, CNR2, SNX2, NIPBL, WT1, PRODH, MOCS2, H4C12, SPN, PDE4C, SPPL2A, LCE4A, DUSP1, FGF8, TECR, SERP2, WNT11, SLC66A1, TWIST1, STEAP3, TBX21, C8G, ITGB1BP2, AFAP1L2, PREX1, KLF4, ATP1A2, F2RL1, SAA1, TXNDC11, GPC2, NTRK1, SERPINA11, OR8B8, STAP1, APOB, BANK1, WNT5A, HMGCR, GBP1, SERPINA5, TRIM2, VASH1, SLC22A9, PIP4K2B, BAG4, STUB1, HMOX1, STK4, TULP1, SLC2A10, MARCKS, LYN, CHAF1A, POU2F1, DAB2, SLC16A1, RPS29, NHERF1, GABRB2, GSK3B, SOX18, IL13, IL6ST, SLC22A5, TCIM, CDC42EP4, UBFD1, TGFB1I1, CNST, RTP3, PTX3, UCP3, NUP50, FABP4, TRPV6, CCL19, DHRS7C, BST2, SLC7A6, PPP2CA, PDE6H, UTY, CDH1, PPP1R13L, CCL16, CCL2, BPY2C, ATP6V0C, HIF1A, TLE4, PAN3, TAC1, COL5A1, G6PD, SPOCK1, CETN3, SRF, SOX14, DYRK4, UPRT, OR2M7, CCL14
Column: pone.0200003.s006.txt--Unnamed_362

Genes (456): GATA2, SUPT4H1, TRIM59, OPRK1, H3C13, ATP6V0A4, ARAP3, FNBP1, RPL10, NDUFA12, PTGDS, PIWIL4, SALL1, CCNL2, EFNA1, FBXO5, CRH, LNPK, F11R, KLF17, GFRA4, RUNX1, OR51B4, UROD, EBPL, RASA2, C5AR1, SEMA3A, RIPK1, RPL21, SH3GLB1, TSHB, PRKAA1, BHMT, SYT1, RBM4B, DNA2, PARVG, SYTL1, SOD1, SEMA4C, SPIRE1, BCL10, SLC7A1, GAS6, POR, RRAD, IDO1, MCM2, IPO8, ZWILCH, HEXA, BAMBI, LCK, LRRK2, RPS6KA6, ECSCR, NDST4, ALDH18A1, P2RY1, TRPS1, ATP5PB, MEIOB, KIFC3, PFKFB2, HES1, PSMD12, FPR3, BRIX1, FZD5, FZD4, RAD51, ANKRD27, OPN1MW2, PAX9, HTR3C, HNF4A, PAQR8, MRTO4, SNX9, BDKRB2, ITGB4, FCER1A, RHNO1, RAD52, VAPA, CSTB, HSP90AB1, BRAF, EPM2AIP1, PDE4D, SNAP25, SORBS2, UPK3A, PRKCI, MSH2, PLCG1, MAPK7, PITPNM1, IL1B, MVP, WFDC2, STXBP5, PPT1, PDGFRB, POLG, CAMK2D, KDM5A, H2AZ1, KIF1A, CAT, ILK, CACNA1F, CDH11, LHX5, IVNS1ABP, ADAM10, HMOX1, MEF2C, SRRT, CLN5, CHRNA1, SGCB, SYT9, ICE2, RNF182, PTK2B, CANX, ARID1A, ASAH1, KCNA1, PLCH2, PCDH15, ELOVL4, PSME1, FRMD6, SMARCAD1, DAO, DCLK2, RUNX2, PSMB8, XRCC3, RDH12, DACT1, POFUT3, PAK3, SNAPIN, RHEB, CASK, PTGER3, SLC8A1, CALM3, NRIP1, IRS2, FSTL4, STRA8, FAM111A, IRF7, PSMB7, MC1R, NSDHL, ROGDI, CCKBR, THBS1, SORCS3, BAIAP2, ANK2, MBNL3, GNG7, RHBDF1, ACVR1C, PTTG2, UBASH3B, SCNN1A, OR1N1, MRPS30, RANBP1, RUBCN, ADCYAP1, PCYOX1L, TRIM67, IL4, RARB, PTGS2, HTR2A, CRABP2, PDE12, SLC38A3, RPS6KA5, KCNQ5, ITGA9, EPO, PARK7, PLA2R1, TRNT1, BTK, LIG4, TMEM203, IL36B, ELL3, TIMM21, DHFR, PRNP, DYNLT2, EEF1A1, DMBT1, LRP1, HLA-DQB2, UCK1, IAPP, MTSS1, TET2, CYP2B6, PCNA, NF1, IFIT1B, RPL19, ABCC9, SYNRG, EMC1, ARHGEF5, ATP8A2, DLX5, CDH17, COL7A1, NEK4, SEMA4F, HRH1, PML, RGPD1, OR52B2, EIF2AK4, MAG, ZBTB1, ADCY6, KCNS1, XK, CNTNAP2, TUT1, ADM, TXNIP, NFXL1, CPA6, MTF2, PKP3, CAD, CXCR4, MYOD1, LIPG, NLRP1, USP24, IGF1, GTF2H4, NIPBL, MAPK8, FABP1, STAT3, ETV2, HACE1, CDK19, CAV1, PARP10, HAVCR2, OXCT1, TSG101, LRP6, PROS1, PARM1, GRK4, COX11, HBA2, PTEN, S100A12, TRIM72, ULK1, KISS1, ITCH, HS3ST3B1, PROX1, ENTPD5, TEFM, TAAR6, FGF21, TBX1, PRKG1, FGFR3, ATM, HTR2B, HLA-E, NTRK3, RAC1, NEFM, FTO, FLT3, BMPR1A, PLP1, WNT7A, HSPD1, RPL27, ITPR3, RAB11FIP3, CHMP4C, SUSD1, RASA3, CASP8, SHOX2, OVOL2, TAPBP, ATP1B2, NEFH, PF4, KLHL28, TRAF2, PPP1R13L, EBI3, SYK, SLITRK5, VTI1A, SFTPD, DYNLRB2, FBXO31, FIGN, DHRS9, CYP1B1, HIPK2, SPINT1, BIRC5, GPR119, SCNM1, TNIP2, ARHGEF19, NODAL, CYP11A1, SDR16C5, CPNE5, LGALS9, AKT1, GCG, PEX26, IKBKG, IFNK, ITPR2, VIT, TEKT2, OR13C9, BMP4, DCLK3, OTOG, ABCG1, GATA4, CHD1, RPS6KA3, HBB, MECP2, HCAR2, LXN, CSF3, TAF9, RHBG, INO80, PCDH17, CCDC47, PAX2, PSMD3, OR8G1, DYNLL1, MED28, STAT6, NDUFA11, MRPL9, CNNM4, AIMP1, SPEF2, GUCA1C, SLC39A7, MED30, SCAMP2, TBXA2R, AQP2, PREB, METRNL, H4C11, DPYSL2, SEMA3C, DLGAP5, TADA3, TMCC3, ST3GAL2, PENK, ADIPOQ, OXSM, DMTN, DRD1, UCHL5, COPS7A, S100A5, EDEM1, ETV1, WNT5A, PSMA3, EZR, MEIS3, SLC7A5, HHIP, FFAR1, MEN1, HOXC8, DXO, KIF24, CHRNB2, DSG3, EDN3, OR2J2, TNC, SHANK1, NDFIP1, GIGYF2, MAP2K5, XYLT1, ZIM2, IRX3, OPTN, RANGRF, CALCRL, HEY2, SPIN2B, NEUROG3, FASTK, GLRA2, RPS27L, CD38, UTP4, HNRNPC, KMO, RFX8, ARL17B, TRPV4, CIAO1, SOX11, RELN, ALOX5, CAMK2B, PIK3AP1, XIAP, PDGFB, DRD3, PRKCZ, RPL35, DCP1B, TNFRSF19, GPR4, FBXO4, TAS2R14, GBX2, SEC31A, C9
Column: pone.0200003.s006.txt--Unnamed_363

Genes (450): PEX7, GREM1, PTGIR, PRPF19, CNTFR, ZNF676, HERC2, SIPA1, TAL1, OR8K3, PLEKHM1, PINK1, PKHD1, AGAP2, CCND3, ERP29, KIF23, PTPN11, HRH1, PUDP, FGF1, CORO1B, TLR1, CTNNB1, SLC4A5, IL2RA, WAS, THBS1, NSMAF, DNM2, BMERB1, PEG3, BCAR1, MST1, ALPK1, TIMELESS, ADAM12, GNAO1, NTF3, INS, SENP3, KCNC1, CCL25, CASP2, APC, RPS27A, CAVIN3, CCL14, NECTIN2, PUF60, EPS15, EIF4A3, EIF4EBP2, RGS19, GSC, KRAS, P2RX5, ARFGAP3, FGF13, NFKBIL1, PPY, EIF4E, CENPC, LMCD1, NDUFA13, GLI3, UNC5D, TICAM2, HPSE, DGKD, PAX6, GJA1, MRPL13, NME7, COX4I1, BMP7, SMPD2, CNGA2, RTP3, ATP6V0A4, HOXD13, ATP1B1, ATOH1, SCX, DPP4, SLC38A1, GNPNAT1, SERPINB10, MDFIC, HDAC7, S100A14, PPARGC1A, CRTAP, DEFB103A, BRICD5, APEX1, SRI, SFRP2, ATP2B3, ABCC4, NECAP2, BMPR2, TSPY4, TACR1, HES1, CUL1, OSBPL8, NEUROG1, KANK1, ING4, AQP8, CACNA2D1, TRIM56, STAT1, PRKCG, PTPN3, XCL1, VEGFB, SPAG9, MND1, RAP2A, LSM10, ITPR2, RALB, KANSL1, PKD1, H2AC8, CUTA, GLUL, GATA1, CUL4A, SNRPD3, B9D1, KEAP1, SOX17, LIN7A, HCLS1, EGR3, CLCA1, TMSB4X, ZNF207, FBXW11, FBXO45, PSMA1, CD80, RCOR2, ITGB2, KCNJ11, CHRNA6, MEGF8, ST6GALNAC2, SLC7A7, NTRK3, HORMAD1, NDUFB2, CACNA1F, DUSP15, PTPA, PI16, USH2A, EP300, POLG, TBC1D20, CDK11B, STK11, ERI1, TH, COG7, RIPPLY3, VPS37B, AXIN1, GRIA3, TARBP2, CPNE1, DLG2, OR11H6, KLHL22, TRADD, KCNK2, COCH, H1-3, GRIN2A, STK3, FIS1, H4C9, KIF5B, NRBP1, TBP, SYPL2, CCR7, PDE10A, TRIM22, BBS4, FGF3, PHOX2B, RASEF, HDAC11, RAB13, NR0B2, OR2A2, TP63, TGFBR2, ACTN1, MAPK6, GNG3, APOB, UBE2V1, YBX3, SESN2, ADCY4, TYMS, PCBP2, DPYSL3, HACD3, IRS1, SPON2, ZFYVE28, CSF1, ARHGEF5, ATP2A2, OR2B3, AP1G1, RPL10L, POU4F1, ADRB3, PPARD, IGSF3, TFEB, HMGN3, CDS1, KIR2DS2, DHX40, MYO1G, FOXO3, ATP5MF, PARP16, PSMD5, HLA-DRB5, FOXL1, CTDP1, BPI, AURKC, CEBPB, GRHL2, FURIN, LPIN1, RPL18A, DNPH1, RAC1, AHNAK, NCOA1, MATN2, OR4D2, DSE, PMAIP1, BASP1, SIN3A, FAM162A, CERKL, PRKAA1, AUTS2, MDGA1, TESPA1, NDUFS3, ABI1, JAM3, LRRC59, GMFG, SOCS6, POLE2, TNC, CHST3, SLC47A1, FOSL1, FBXO40, ZFAND2B, KCNN4, COL8A1, ASCC1, SEMA4C, PIGK, CNP, PSMB5, CCL5, TAGLN2, DCPS, CBARP, HNRNPK, MAPK3, CEP57L1, CDKL5, MSANTD3-TMEFF1, ERCC2, PTGES3, BMP10, ANGPT1, SYPL1, SYTL3, SLC30A2, TRIT1, TSKU, GLI2, SLC38A5, NKX3-1, TBC1D15, P2RX7, ARTN, HLTF, CYP17A1, SOX8, ETFA, NXPH4, ARPC4, ATP13A3, AP3B2, GOLGA4, HHAT, COL25A1, AFP, ACRBP, SERPINF1, NR1I2, NGFR, ADCY8, HLA-G, SHROOM2, CAMK2B, SULT2A1, IFNA6, NR2F2, BCL6, PLXNB2, CAMK2D, ZNF639, PDE5A, MARK1, H4C3, KIF26B, PLCD1, GBP5, PIK3R2, OR12D2, DAP, TRPC1, SCN1B, PYGM, OR10A7, SLC38A8, KIF7, RCOR1, EDN1, CD300A, DHX32, ACSL3, IL2, CCAR2, NPY1R, SUPV3L1, H3C4, RELN, PARP1, SUSD3, CREBBP, PPP2R3C, CRYGC, CDK19, TNFRSF11A, ADAMTS1, ECE1, VMP1, PLCG2, GJA9, SYT7, NABP1, EPHB2, CYSLTR2, DCXR, IHH, RNPEP, UGT2B11, PKD2, SLC5A2, GNG12, CRADD, HDAC6, MRPS26, ITIH4, AHI1, PSME3, PSMD8, SOS1, NUMA1, STX18, CACNG2, CENPV, KCND1, FFAR3, LSP1, CARMIL1, KL, UNC79, SULT1A2, RIPK1, CAMP, CLCN5, RPL26L1, IFT20, ULBP2, EPHA6, HSD17B10, SELENON, HMOX1, MTHFD1, CAV1, RTP1, PITPNM1, PDLIM4, WLS, RAB11A, PGR, P2RX2, KATNAL2, CD44, TENM2, HOMEZ, PRKAR2A, FZD5, ELMOD3, HCFC2, GAS6, DDX1, CCL20, CSRNP2, SLC38A7, PSG11, MYH9, RABGAP1L, WNT3, TENM4, PRIMPOL, CD163, TRAF2, TPCN2, RPSA, BRCC3, FBXW7, NUBP1, TBC1D30, CD86, OGDHL
Column: pone.0200003.s006.txt--Unnamed_364

Paper: PMC6049916 (part 91 of 145)
